Gene lists read by software from the paper's tables and supplementary files (Rummagene). Names were converted to human gene symbols, whatever the organism studied; row order is not kept.

Genes (138): SKIL, ZNF644, ZBTB43, CCNT1, NR3C1, USF3, RARA, AKAP8, ZNF329, NR4A3, NFAT5, TCERG1, ZBTB17, AEBP1, HSF2, ZNF134, HHEX, ZBTB39, RFX7, ELF2, ZBTB20, ZBTB35, SEC24B, ZNF14, POU3F1, TP53BP2, JMJD1C, ZNF669, ZBTB18, CHD4, NFATC1, CRTC2, ZNF8, ZBTB21, ZNF350, HIVEP1, BDP1, CSRNP1, POU2F1, ZNF26, ZNF136, CREBRF, ZNF292, RLF, KAT6A, ZNF331, ZBTB5, PRDM4, UBXN7, TP53BP1, ETV6, APBB1, ARRB1, NR1H2, ELF1, ZNF80, ZNF165, ZNF571, RELA, ZNF484, ZNF430, NOP58, JUND, KLF9, PER2, CCDC62, LCOR, PHF1, ZNF384, CASZ1, PRDM2, TFEC, ZBTB16, GCM1, DDX5, UBE2I, ZNF570, PER1, ZNF394, ZBTB11, FOXJ3, CREBBP, ZBTB1, BMAL1, ZKSCAN2, LDB1, STAT6, ANKRD42, DDX20, IKZF5, ZNF256, ZNF776, ZNF639, TAF1, BCL2, ZNF408, GMEB2, KLF7, ETV3, ZNF395, TGIF1, ZSCAN18, ADNP2, NR1D2, PIAS1, SIN3A, TACC1, TRIP12, KAT6B, CHD6, TLE1, ELK4, GZF1, TMF1, BCL11A, ZEB2, ZNF518B, MXD1, IRF8, CNOT2, FOXP1, CIITA, ZNF317, FOXK1, ZNF746, CUL3, SIRT1, TBX15, TRPS1, CSNK1D, BACH1, PPARD, VEZF1, FOXI3, REL, USP11, MGA, CTNNB1
Column: Table_2.xlsx-Sheet1-GENE_ID
Caption: Click here for additional data file

Genes (1003): ARL6, PMPCB, AP3B1, HSPA4, PMPCA, CDKN1A, RABL2B, TOMM40, PTPN1, PARK7, SNX11, YIF1A, ABLIM3, TRAM1, PICK1, KDELR1, KPNA3, RAB6C, KCNB1, RPAIN, RTP2, VPS41, DNAJC19, IL1B, STX1B, VTI1A, TIMM13, FAM53A, ARL11, PRRT2, HSPA8, STX12, ANKRD27, TIMM23B, MTERF4, CACNG2, GGA2, GRIPAP1, KPNB1, NPM1, TRAF3IP2, EMD, CHM, UFM1, HERPUD1, PPP6C, NUP62, LMAN1L, SH3TC2, SNX4, PEX6, STX16, LMAN1, COX18, YWHAG, SQSTM1, TOMM20L, CACNG4, MON1B, RTP3, E2F3, GDI1, ERBB2, PRKD1, RAMP1, STXBP4, HM13, ZDHHC4, YIPF6, PEX14, PML, SEC62, AGK, RAB2A, YWHAQ, ANK1, UNC13C, TRAPPC12, CDK5R1, SNPH, RGPD5, SYT6, BAP1, OAZ2, SEC61B, ARL4A, TIMM8B, FAF2, UNC13A, FIS1, SNX9, FAM91A1, SPCS3, RAB24, WLS, SYT1, SORL1, GET4, VPS39, DLG2, CUL3, SPCS1, PEX13, HDAC3, BCR, MAP1LC3C, PTTG1IP, TLK1, AP1M2, XPO7, PREB, APOD, HDAC6, SRPRB, RGPD4, ZDHHC18, LMAN2L, SNX5, NLGN1, SNX17, STX2, AP3S1, SYBU, PLK3, NUP42, IPO4, RAB41, NCF1, SIRT7, UBR5, SRP19, UBE2D3, VPS37B, ARL14, PARL, NCOA4, IPO9, NDUFA13, STX18, AQP11, TRAPPC4, STX8, RAC2, IPO13, ITGB1BP1, SYTL2, NAPB, NAGPA, MYO6, CEMIP, NRBP1, MTX2, NACA2, SNX27, EXOC3L4, INPP5K, CACNG5, AP1M1, TRAPPC3, HAP1, NOLC1, MICALL1, SNX33, MPPE1, ICMT, PEX19, UHMK1, ZDHHC7, EGR2, ICE1, PPM1A, CLTC, RHOB, XPO5, SYT7, COPA, PSEN1, CDC50A, MVB12A, LRRK2, RILPL1, YIF1B, EXOC3, ABCA12, SNX1, IFNG, PCNT, TECPR2, RANBP3, KLHL12, BMP4, EXOC6B, ARHGAP44, BAG4, GOLT1B, PPP3R1, FZD5, GIPC1, COPZ1, AP4B1, EFCAB7, TRAPPC2, TMED9, POM121L12, CD81, ANGPT1, COPB2, RIC1, ATP13A2, PRKN, SNAP91, KDELR3, ROMO1, RABL3, LMAN2, STX5, TIMM10B, IFI27, NUP133, TBC1D20, TMEM129, NPLOC4, ZC3H12A, PIK3R4, RHOU, BCS1L, YWHAE, PRKAA1, EXOC6, STXBP5, STXBP2, SYVN1, SEC22C, ZFYVE16, CHMP4A, ING1, STK4, COPG2, RIMS2, PPP1R10, SYTL3, PTPN11, GABARAPL2, RAB32, NGFR, TSNARE1, STRADB, ATP1B1, SREBF2, GRIP2, PRKACA, NUP58, TOMM34, SIRT6, LHCGR, AP4M1, VPS16, TRMT10B, VPS37A, KPNA1, MED1, AIFM1, YWHAB, SYT3, COPZ2, STX17, SYNRG, VPS37C, SYT8, SHH, SRP54, VPS33A, OXA1L, DERL3, SEC24A, TRIM28, RFTN1, CSNK2A2, CTAGE4, NUP214, GRPEL1, AP2A2, COPG1, CLIP3, SYNDIG1, CNIH4, SPAG17, REEP2, TP53, NPEPPS, CHP2, AP4E1, APPL2, UBAC2, MIEF1, SP100, KIF20B, MAP1A, TCAF2, STAM2, ARL17A, RAB8B, RGPD1, AP3D1, CTSA, SORCS2, NXT1, SRPRA, NUP35, NUP85, STX1A, NAPG, SYT11, LEPROT, NDEL1, SIL1, GBF1, EXPH5, TRAPPC1, FERMT1, VAMP8, PRICKLE1, DESI1, HECTD3, VAMP1, RANGRF, SLC1A1, PEX5L, YKT6, SCARB2, TFG, AKAP5, STYX, RANGAP1, POM121C, GOSR1, VPS45, AHCYL1, SUMO1, AP1G1, CTAGE9, RAB35, SYTL1, GFAP, RASSF9, TRAM2, RBM22, SNX16, KPNA7, MYO1C, HSPD1, MDFIC, VIPAS39, COG3, GRIP1, RAB38, SRP14, RGPD8, NUP93, TSPO, KPNA4, RUFY3, VPS13A, MAIP1, GCC2, NSF, POM121, GABARAP, ATP6AP1, HCLS1, CDK5, AP2A1, MICALL2, VPS33B, MOAP1, DERL2, FAM53C, MAN1A1, RAB5C, RAB22A, DMTN, TIMM8A, CEP290, TRAPPC3L, RAB5A, ZDHHC20, STX19, TRAPPC8, TMED5, RTP5, TMED1, STAM, ZDHHC19, TIMM44, VAMP3, BET1L, SURF4, NEDD4, STOM, SPCS2, ADIPOQ, STX6, NRBP2, AP3M1, OAZ3, ZDHHC22, TMED6, CACNG8, STK3, ZW10, TIMM9, STRADA, NUTF2, IPO11, GOPC, MIA3, BAG3, DNLZ, RAB20, ARF6, SPAST, RNF31, CALR, PKD1, AP1B1, UMOD, ARL4D, TIMM23, VPS50, AGT, AIP, SIAH3, RAB7A, SCAP, ZFAND2A, RAB11A, SEC13, CDK1, SEC22B, TRAPPC6B, RAB5B, ERGIC3, NUP54, EIF2D, UBAP1, CDC37, HSP90AA1, XPO4, BAIAP3, YIPF7, SMAD3, GLI3, HAX1, PGAP1, TXLNG, NBAS, PARD3, RANBP17, SYTL4, STXBP1, TRAK2, ARL4C, SNAP29, RAB29, TOMM70, SEC24D, RAB18, UBE2G2, KIF13A, VAPA, TMCO6, VAMP2, CPLX2, RAB1B, IMMP1L, RTP4, IMMP2L, SEL1L, TGFBRAP1, ZDHHC9, AP1G2, PEX16, CHP1, PPP3CA, GSK3B, TRIP11, TMED7, M6PR, MAPK14, TOMM40L, TPCN1, TXN, DERL1, PTPN23, PRR5L, SNAP25, NUP62CL, GGA3, TIMM22, DAPK1, CHCHD4, AKT1, CHRM1, SEC61G, TRARG1, STXBP5L, PDCD6, RAMP3, HACL1, TIMM17A, BAX, AP2B1, SNUPN, HUWE1, SNX2, SNF8, RAB6A, OAZ1, BET1, INSIG1, ARL1, VPS18, TPR, SYT2, ANK3, RPL23, ARIH2, ANKLE1, NF1, TEX261, NXT2, TM9SF4, TRIM23, BID, CSNK1D, DRD1, TAMALIN, HRAS, MMP12, RIMS1, HYOU1, BCAP29, UVRAG, SMO, TMED4, VCP, BLOC1S6, KPNA2, TBC1D13, FLNA, DNAJC27, SEC23B, CSE1L, NACA, TCAF1, PEX2, RAB21, VPS4A, HYAL2, STX3, CABP1, PEX7, NUP50, TENM1, YOD1, ARFIP1, ZDHHC21, RAB6B, USP36, SYNGR1, STXBP3, GCKR, ARFIP2, NUP107, TXLNA, PICALM, KIF13B, VPS26C, HGS, KDELR2, ARL5C, CEP131, JUP, ATG3, FRAT1, VAMP7, ZDHHC11B, PEX3, CAMK1, SEC23A, C17orf75, ZDHHC1, RTN2, AP1S2, EXOC3L1, SH3GLB1, IER3IP1, RTP1, RNF215, SFN, VPS11, NSG1, IPO7, AP1S3, RABL2A, SEC61A2, CTAGE15, TOMM5, SRP9, UBL4B, KIF5C, TOMM20, YIPF4, PEX10, ARL5B, BAG6, AP3M2, VPS54, VAMP4, XPO1, RNF40, CDC50B, CIB1, SRP72, ANP32B, LONP2, PINK1, GNPTG, SEC24B, TIMM21, SEC24C, SYN2, ARL5A, VPS26A, FBXW7, SELENOS, RAB19, RAB8A, PTPN2, CDH1, CCHCR1, LCP1, HPS4, PEF1, ARHGEF2, KATNB1, GOLGA7B, TRAPPC2B, ZFAND2B, SPRN, ZIC1, NOTCH1, TRAPPC2L, RAB6D, ZDHHC14, SGTA, ERP29, CACNA1A, GET3, SLC51B, SSR1, MTCL1, RPGR, BNIP1, SYTL5, VTI1B, GAS6, GZMB, NUP155, BRSK2, BCL3, GGA1, SEC22A, UNC13B, POLA2, CD24, HSP90B1, SPG11, SEC16B, ZDHHC23, ARF4, PRNP, ITGB2, OS9, HSP90AB1, WHAMM, BCAS3, PAM16, SDCBP, ZPR1, ERGIC2, CLTB, ZDHHC12, SSR2, RAB31, SYT5, APBA1, LAPTM5, USP17L2, CD74, ZDHHC11, TGFB1, GDAP1, SCRIB, ABRA, UBL4A, UNC93B1, RHBDD1, RAB27B, BECN1, VPS13D, TICAM2, HOMER3, TRAPPC6A, AP2M1, SEC31A, SYNJ2BP, CPLX4, AP1S1, STX4, MTX1, GNPTAB, XPOT, ECT2, SAR1A, CTAGE1, SMURF1, AKAP6, TARDBP, PRKCD, ERLEC1, ZFAND1, WDR11, TNFAIP2, C11orf65, NUP98, SEC61A1, RANBP6, CRY2, RAB28, KPNA6, STX7, TRAPPC10, SCFD2, MGARP, ATL2, VPS25, TIMM29, MFF, ATG14, UFD1, RGPD3, CTAGE8, TNPO2, SLC6A4, TRAPPC5, RGPD2, FYN, POFUT3, PIK3R2, TOMM6, COPB1, PCM1, AP4S1, UBE2J1, SCFD1, COG7, PRKCI, CLTCL1, PIK3C3, HSPB1, MIEF2, GSK3A, RPL11, PIK3R1, CTAGE6, ZDHHC15, ITGAM, IPO8, CLTA, TXLNB, ZFAND6, RANBP2, LOC107984156, SEC63, KCNE1, CBLB, KIF5B, SNAPIN, TRAK1, DNAJC15, JAK2, HERC2, ZDHHC24, SNAP23, CAPN10, ATP5IF1, TNPO3, TMED2, GRPEL2, YWHAH, ATL3, CPLX3, GOLT1A, YIPF5, SYK, TRAM1L1, ATG13, CD36, DOC2B, YWHAZ, CACNG3, RAPGEF3, ACD, TIMM50, AKIRIN2, ARCN1, MON1A, GOSR2, APPL1, RAB17, ARFGAP3, ATF2, UBE2J2, ERBIN, PDCD10, PKIA, VPS35, GPIHBP1, PDCD5, CREB3L2, MLPH, SEC31B, FAM53B, SNAP47, TOMM22, RANBP3L, SUFU, AP2S1, SAR1B, LMNA, CLU, STX10, VPS52, RAMP2, CHML, SGTB, ARL6IP1, NPAP1, PITRM1, FBXO7, PEX1, TXNIP, UBE2L3, RAN, RPH3A, MAPK8, SYT10, RAB3IP, CPLX1, KPNA5, TIMM10, PIKFYVE, SYT12, SIX2, VPS37D, BBC3, GOLGA2, TMED10, B3GAT3, SCG5, SYT4, HEATR3, ABCA1, GLP1R, ZDHHC3, PEX26, RAB3GAP2, NAPA, PHB2, MYO7A, ZDHHC6, BARD1, MAVS, LEP, USE1, AP3B2, HPCA, SEC16A, COPE, TIMM17B, HIKESHI, XPO6, NUP188, RAB43, PTGS2, PEX5, SNCA, KIF5A, UBL5, USO1, SLC35D3, HSPA5, LTBP2, NMT1, GOLGA7, EDEM2, CAMSAP3, ARFRP1, SRP68, RINT1, NACAD, ARF1, SYT9, TRAPPC11, PTPN14, BNIP3L, TOMM7, DMAP1, HTRA2, STAT3, NUP153, PDZK1, IPO5, NUP88, SAE1, STX11, ERGIC1, ELAVL1, IFT27, RAB1A, MYRIP, EHD1, ARF5, RILPL2, SNX6, CHMP4B, TNPO1, SNX31, EXOC3L2, AP3S2, VPS36, STEEP1, AKT2, RAB23, MAPK8IP3, CTTN, LAMP2, FGF9, ABL1, PEX12, ARF3, SNX8, MIA2, EDEM1, SLU7, TMED3, MFN2, TSG101, AUP1, PKIG, NFKBIA, VPS29, ZDHHC2, SNX10, RABGEF1, POM121L2, MIPEP, HSPA1L, IFT22, HSPA9, ADORA1, SREBF1, SYT17, VAPB, ASPSCR1, VPS28, RAB14, SAMM50, SYT15, TSC2, SNX15, APPBP2, RPH3AL, SVIP, VPS26B, TRAPPC13, SNX13, CACNG7, TCF7L2, RIPOR1, DUSP16, BCAP31, SYT13, SSR3, C2CD5, TAOK2, EIF4ENIF1, TRAPPC9, SEC23IP, SORT1, CTDSPL2, VPS13C
Column: Table_1.xlsx-GO_terms-GENE_ID
Caption: Click here for additional data file

Genes (29): E2F4, ZBTB33, TFAP2A, CTCF, ZBTB1, PLAG1, DNMT1, NRF1, MYPOP, E2F6, SP1, KDM2B, E2F2, EGR1, ZFY, ELK4, GMEB1, HINFP, TET1, E2F1, TCFL5, KLF7, KLF5, CXXC1, SP2, HES4, TFAP2C, KMT2A, ELK1
Column: Table_3.xlsx-Sheet1-TF
Caption: Click here for additional data file

Paper: PMC9691287
